Paper: PMC2646080
Source: Rummagene, which extracts columns of genes from supplementary tables. Genes are given as human symbols even where the study used another organism, and not in the table's order.

Column: v1.xml-Table_1-Gene
Genes (5): LRRK2, PARK7, PINK1, PRKN, SNCA
